Gene lists read by software from the paper's tables and supplementary files (Rummagene). Names were converted to human gene symbols, whatever the organism studied; row order is not kept.

Genes (10): C1QA, CDKN1A, HOXB2, LGR5, LYVE1, MYH8, PLAG1, SERPINA5, SLC38A1, TPPP3
Column: 40001_2023_Article_1603.nxml-Table_2-Gene

Paper: PMC10790491
